Gene lists read by software from the paper's tables and supplementary files (Rummagene). Names were converted to human gene symbols, whatever the organism studied; row order is not kept.

Genes (241): ABHD12, ABHD5, ACOX1, ACTB, ACTG1, ADCY1, ADGRV1, ALX3, ANKH, ANKRD11, AP3B1, ARHGEF6, ARSL, ASPM, ATP6V0A4, ATP6V1B1, ATP6V1B2, BCS1L, BDP1, BRAF, BSND, BTD, CABP2, CACNA1D, CBL, CCBE1, CCDC50, CDH23, CEACAM16, CHD7, CHRNG, CHSY1, CIB2, CISD2, CLCN7, CLCNKA, CLCNKB, CLDN14, CLPP, CLRN1, COCH, COL11A1, COL11A2, COL1A1, COL2A1, COL4A3, COL4A4, COL4A5, COL4A6, COL9A1, COL9A2, COL9A3, COQ6, COX10, CRYM, DCAF17, DIABLO, DIAPH1, DIAPH3, DMP1, DNMT1, DNMT3B, DSPP, EDN3, EDNRB, ELMOD3, EPS8, ERCC2, ERCC3, ERCC4, ERCC6, ERCC8, ESPN, ESRRB, EYA1, EYA4, FANCA, FGF3, FGFR1, FGFR2, FGFR3, FLNA, FLNB, FOXI1, FTO, G6PC3, GATA3, GDF5, GFER, GIPC3, GJA1, GJB1, GJB2, GJB3, GJB4, GJB6, GJC3, GLA, GPSM2, GRHL2, GSDME, HARS2, HGF, HOXA1, HOXA2, HSD17B4, IDUA, IGF1, ILDR1, ITM2B, KCNE1, KCNJ10, KCNQ1, KCNQ4, KIF7, LARS2, LHFPL5, LHX3, LMNA, LOXHD1, LRP2, LRP4, LRP5, LRTOMT, MAN2B1, MANBA, MARVELD2, MED12, MGP, MITF, MPZ, MSRB3, MYCN, MYH14, MYH9, MYO15A, MYO1A, MYO1C, MYO1F, MYO3A, MYO6, MYO7A, NDP, NDRG1, NIPBL, NLRP12, NLRP3, NOG, NPHP1, OPA1, OTOA, OTOF, OTOG, OTOGL, OTOR, P2RX2, PAX2, PAX3, PCDH15, PDSS1, PDZD7, PEX1, PEX2, PEX7, PHYH, PJVK, PLOD3, PMP22, PNPT1, POLG, POLR1C, POLR1D, POU3F4, PRDM5, PRPS1, PTPN11, RAI1, RDX, RPGR, RPS6KA3, RUNX2, SALL1, SALL4, SBF2, SCARF2, SEMA3E, SERAC1, SERPINB6, SETBP1, SIX1, SIX5, SLC12A1, SLC17A8, SLC19A2, SLC25A4, SLC26A4, SLC26A5, SLC29A3, SLC33A1, SLC4A11, SLC52A3, SLITRK6, SMC1A, SMC3, SMPX, SOBP, SOST, SOX10, SOX2, STRC, SUCLA2, SYNE4, TBC1D24, TBX1, TCF21, TCIRG1, TCOF1, TECTA, TFAP2A, THRB, TIMM8A, TJP2, TMC1, TMEM126A, TMIE, TMPRSS3, TMPRSS5, TNFRSF11A, TPRN, TRIOBP, TSPEAR, TYMP, UBR1, USH1C, USH1G, USH2A, VDR, WFS1, WHRN, XPNPEP3, ZNF469
Column: 41436_2018_4_MOESM4_ESM.xlsx-Sheet1-Gene
Caption: diagnostic capabilities of ES for HL, capture and coverage analysis was performed for the 2**4**  Supplementary Table 4

Paper: PMC6295269
